Gene lists read by software from the paper's tables and supplementary files (Rummagene). Names were converted to human gene symbols, whatever the organism studied; row order is not kept.

Genes (20): ARFRP1 CD81 CINP GRM5 IER2 JDP2 MLPH NOG NSUN5 OSR2 PDX1 RABEP2 RFC5 SLC2A4RG TBX2 UMODL1 UPF3A ZNF282 ZNF576 ZNF655
Column: bsr-38-bsr20171208.nxml--MiRNA
Caption: candidate miRNAs of BSS in DM, which were hsa-miR-140-5p, hsa-miR-210, hsa-miR-362-5p, hsa-miR-590-3p, and hsa-miR-671-3p (**Table 4**)  The potential candidate miRNAs in BSShsa-miR-140-5pUMODL1hsa-miR-210ARFRP1NSUN5PDX1GRM5hsa-miR-362-5pIER2UPF3AZNF655hsa-miR-590-3pRFC5TBX2ZNF576SLC2A4RGRABEP2hsa-miR-671-3pCINPCD81MLPHJDP2OSR2ZNF282NOG

Paper: PMC5861324
